Paper: PMC10822771
Gene lists read by software from the paper's tables and supplementary files (Rummagene). Names were converted to human gene symbols, whatever the organism studied; row order is not kept.

Column: ECE3-14-e10807-s001.xlsx-Sheet1-Code
Genes (9): SCN8A, NANOGP8, SCN10A, TMEM37, SCN11A, AFF1, PRTN3, APP, EFNA5
